Paper: PMC10773142
Gene lists read by software from the paper's tables and supplementary files (Rummagene). Names were converted to human gene symbols, whatever the organism studied; row order is not kept.

Column: 12916_2023_3232_MOESM5_ESM.xlsx-Sheet_1-gene
Caption: 10, and 11, monocytes (MOs, including Mye1 and 3), and dendritic cells (DCs; including Mye**5**)  Additional file 5. Myeloid cluster DEGs
Genes (1556): A2M, ABCA1, ABCC4, ABHD5, ABI3, ABL1, ABL2, ABR, ABRACL, ABTB2, ACAP2, ACOT9, ACP5, ACSL1, ACSL3, ACSL4, ACSL5, ACTA1, ACTB, ACTC1, ACTG1, ACTN1, ADA, ADAM12, ADAM19, ADAM28, ADAP2, ADD3, ADGRE1, ADGRE2, ADGRE5, ADISSP, ADK, AFF1, AFF3, AGAP3, AGFG1, AGO2, AGPAT4, AGTPBP1, AGTRAP, AIF1, ALCAM, ALDH1A2, ALDH2, ALG13, ALOX5AP, AMPD3, ANAPC11, ANKRD1, ANKRD10, ANKRD11, ANKRD33B, ANKS1A, ANKUB1, ANP32B, ANP32E, ANPEP, ANTXR2, ANXA1, ANXA2, ANXA5, ANXA6, ANXA7, AOAH, AP2A2, AP2S1, APAF1, APLP2, APOBEC3A, APOC1, APOE, APPL1, AQP9, ARAP2, AREG, ARF6, ARFGAP3, ARHGAP10, ARHGAP18, ARHGAP22, ARHGAP24, ARHGAP26, ARHGAP31, ARHGAP5, ARHGAP6, ARHGEF18, ARHGEF3, ARID1B, ARID5B, ARL4A, ARL4C, ARL5A, ARL5B, ARL6IP1, ARL8B, ARPC1B, ARPC2, ARPC3, ARSG, ASAH1, ASAP1, ASPH, ASPM, ATAD2, ATF3, ATF5, ATF6, ATG3, ATOX1, ATP11B, ATP11C, ATP13A3, ATP1B3, ATP2A2, ATP2B1, ATP5MJ, ATP5PF, ATP6V1F, ATP8A1, ATP8B4, AUTS2, AXL, AZI2, B2M, B3GNT5, B4GALT1, B4GALT5, BACC1, BACH1, BAG3, BANP, BASP1, BATF3, BAZ1A, BCAS2, BCAT1, BCL2, BCL2A1, BCL2L11, BHLHE40, BID, BIN2, BIRC2, BIRC3, BIRC5, BLOC1S1, BMAL2, BMP2K, BNC2, BNIP3L, BORCS5, BRAF, BRCA2, BST1, BTAF1, BTF3, BTG1, BTG2, BTK, BUD23, C19orf38, C1QA, C1QB, C1QC, C1orf162, C1orf21, C1orf54, C5AR1, CADM1, CALCRL, CALHM6, CALM1, CALM2, CALM3, CALR, CAMK2D, CAMKK2, CAPG, CARD16, CARHSP1, CASP1, CBLB, CBX5, CCDC126, CCDC200, CCDC6, CCDC69, CCDC88C, CCL2, CCL3, CCL3L1, CCL4, CCL4L2, CCND1, CCNG2, CCNH, CCR7, CCSER1, CD109, CD14, CD163, CD163L1, CD1C, CD1E, CD226, CD300A, CD300E, CD300LF, CD36, CD37, CD40, CD44, CD48, CD52, CD55, CD58, CD59, CD63, CD68, CD74, CD79B, CD80, CD81, CD83, CD86, CD9, CD93, CDA, CDC42EP2, CDC42SE2, CDH23, CDK1, CDK2AP1, CDKN1A, CDKN1C, CDKN3, CDYL, CEBPB, CEBPD, CENPF, CENPP, CENPX, CEP128, CEP350, CERS6, CERT1, CFD, CFL1, CFLAR, CFP, CHCHD10, CHCHD2, CHD1, CHD2, CHORDC1, CHST11, CHST15, CIITA, CITED2, CKAP2, CKAP4, CKLF, CKM, CKS1B, CKS2, CLEC10A, CLEC12A, CLEC16A, CLEC4E, CLEC9A, CLIC1, CLIC2, CLIC4, CLIP4, CLNK, CLSPN, CMIP, CMSS1, CMTM6, CNIH4, CNN2, COLEC12, COP1, CORO1A, COTL1, COX20, COX5A, COX6A2, COX7A1, COX7C, COX8A, COXFA4L3, CPD, CPED1, CPM, CPNE3, CPPED1, CPVL, CRADD, CREB5, CREG1, CREM, CRIP1, CRYAB, CRYBG1, CSF2RA, CSF3R, CSGALNACT1, CSGALNACT2, CSK, CSNK1A1, CSRNP1, CSRP3, CST3, CST7, CSTA, CSTB, CTNNB1, CTNNBL1, CTSB, CTSC, CTSD, CTSH, CTSS, CTSZ, CTTNBP2, CTTNBP2NL, CUX1, CX3CR1, CXCL2, CXCL3, CXCL8, CXCR4, CYB5R3, CYBB, CYFIP2, CYP1B1, CYRIA, CYTH1, CYTIP, DAAM1, DAB2, DAPP1, DBI, DCAF6, DDIT4, DDX39A, DDX60L, DEK, DENND10, DENND1A, DENND1B, DENND4A, DENND4C, DENND5A, DEPTOR, DES, DHRS9, DHTKD1, DIAPH1, DIAPH2, DIAPH3, DIP2B, DIPK2A, DMXL2, DNAAF9, DNAJA1, DNAJA4, DNAJB1, DNAJB6, DNAJC15, DNASE1L3, DNMBP, DNMT1, DOCK10, DOCK2, DOCK4, DOCK5, DOCK8, DPYD, DRAP1, DSE, DST, DTNA, DTYMK, DUSP1, DUSP2, DUSP4, DUSP5, DUT, DYSF, EBI3, ECE1, EDA, EDEM1, EEF1A1, EEF1B2, EEF1G, EEIG2, EGLN3, EGR1, EHD1, EIF2AK3, EIF3L, EIF4A3, EIF4E, EIF5A, ELF1, ELF2, ELL2, ELMO1, EMB, EMILIN2, EMP1, EMP3, ENO1, ENOX1, ENTPD1, EPB41L2, EPB41L3, EPS15, EPSTI1, EREG, ERGIC1, ERICH1, ERN1, ESYT2, ETV3, ETV6, EVI2B, EXOC6B, EXT1, EZH2, EZR, F13A1, FABP3, FABP5, FADS1, FAM107B, FAM110A, FAM111A, FAM117B, FAM135A, FAM13A, FARP2, FARS2, FBP1, FBXL5, FBXO34, FBXW7, FCAR, FCER1A, FCER1G, FCGR2A, FCGR2B, FCGR3A, FCGRT, FCHO2, FCHSD2, FCN1, FER, FGD4, FGL2, FGR, FHIT, FILIP1L, FKBP5, FLNA, FLOT1, FLT1, FLT3, FMN1, FMNL2, FN1, FNBP1, FNDC3A, FNDC3B, FNIP1, FNIP2, FOLR2, FOS, FOSB, FOSL2, FOXK2, FOXO1, FOXO3, FPR1, FPR2, FPR3, FRMD4A, FRMD4B, FRY, FSCN1, FTH1, FTL, FYN, G0S2, G3BP2, GAB1, GAB2, GABARAPL2, GABPB1, GADD45A, GADD45B, GAPDH, GAS2L3, GAS6, GBE1, GBP1, GBP2, GCA, GCH1, GCNT1, GFOD1, GK, GLA, GLS, GLT1D1, GMFG, GNA12, GNA13, GNA15, GNAS, GNB1, GNG2, GNG7, GNS, GPAT3, GPBAR1, GPBP1, GPC5, GPCPD1, GPNMB, GPR132, GPR137B, GPR157, GPR183, GPR34, GPX4, GRAMD1B, GRB2, GRK3, GRSF1, GSN, GSTO1, GSTP1, GYPC, H1-2, H1-3, H2AC6, H2AZ1, H2AZ2, H3-3A, H4C3, H6PD, HAVCR2, HCK, HCST, HDAC9, HEG1, HERPUD1, HES1, HES4, HEXA, HGSNAT, HIF1A, HINT1, HIPK2, HIPK3, HIVEP1, HIVEP2, HLA-A, HLA-B, HLA-C, HLA-DMA, HLA-DMB, HLA-DOB, HLA-DPA1, HLA-DPB1, HLA-DQA1, HLA-DQA2, HLA-DQB1, HLA-DRA, HLA-DRB1, HLA-DRB5, HLA-E, HMGA1, HMGB1, HMGB2, HMGN1, HMGN2, HMGN3, HMOX1, HNRNPA1, HNRNPAB, HNRNPC, HP1BP3, HPGDS, HPS5, HSP90AA1, HSP90AB1, HSP90B1, HSPA1A, HSPA1B, HSPA5, HSPA6, HSPA8, HSPB1, HSPD1, HSPE1, HSPH1, ICAM1, ICAM2, ICAM3, ID2, IDH2, IDO1, IDO2, IER2, IER3, IER5, IFI30, IFITM2, IFITM3, IFNGR2, IFT20, IGF1, IGF2R, IGSF21, IL15, IL17RA, IL18R1, IL1B, IL1R1, IL1R2, IL1RAP, IL2RG, IL32, IL4I1, IL4R, IL6R, IL7R, IMMP2L, INPP5A, INPP5F, INSIG1, INSR, INTS6, IQGAP2, IQSEC1, IQSEC2, IRAK2, IRAK3, IRF1, IRF4, IRF8, IRS2, ISG15, ITGA4, ITGA5, ITGA9, ITGAL, ITGAV, ITGAX, ITPR1, ITPR2, ITSN1, IVNS1ABP, JADE3, JAK1, JAML, JARID2, JDP2, JPT1, JUN, JUNB, KAT2B, KCNAB2, KCNE1, KCTD12, KCTD20, KDM1B, KDM2B, KDM6B, KIAA1958, KIF13A, KIF13B, KIF16B, KIF1B, KIF2A, KLF10, KLF2, KLF4, KLF6, KLHL2, KLHL6, KMO, KMT2E, KNL1, KPNA2, KYNU, L3MBTL4, LAD1, LAMP3, LAP3, LCP1, LCP2, LDHA, LDHB, LDLRAD3, LDLRAD4, LFNG, LGALS1, LGALS2, LGALS3, LGMN, LILRA1, LILRA5, LILRB1, LILRB2, LILRB5, LIMD2, LIMK2, LIMS1, LIPA, LIPN, LITAF, LMNA, LMNB1, LONRF3, LPL, LPXN, LRBA, LRMDA, LRRC23, LRRC25, LRRFIP1, LRRFIP2, LRRK1, LRRK2, LSM3, LSM4, LSM5, LSP1, LST1, LTA4H, LTB, LTC4S, LUZP1, LY6E, LY75, LYN, LYRM4, LYST, LYVE1, LYZ, MAF, MAFB, MAFF, MALT1, MAMDC2, MAML3, MAN1A1, MANBA, MAP2K1, MAP2K3, MAP3K1, MAP3K13, MAP3K14, MAP3K2, MAP3K20, MAP3K8, MAP4K3, MAP4K4, MAPK6, MAPKAPK3, MARCHF1, MARCKS, MARCKSL1, MB, MB21D2, MBD2, MBNL2, MCF2L2, MCOLN2, MCTP1, ME1, MED13L, MEGF9, MERTK, METTL9, MGAT1, MGAT5, MGLL, MGST3, MICU1, MIF, MIMS1, MITF, MKI67, MMP19, MNDA, MOB1B, MOB3B, MOB4, MPEG1, MPHOSPH6, MPP7, MPPED2, MPRIP, MPZL1, MRC1, MRPL18, MRPL51, MRTFA, MS4A4A, MS4A4E, MS4A6A, MS4A7, MSN, MSR1, MT2A, MTHFD1L, MTMR3, MTPN, MTSS1, MX2, MXD1, MYD88, MYH7, MYL12A, MYL2, MYL3, MYL6, MYO1D, MYO1E, MYO1F, MYO1G, MYO5A, MYO9B, MYOF, MYOZ2, MZT2A, MZT2B, N4BP2L1, NAAA, NAALADL2, NABP1, NACA, NAMPT, NAP1L1, NASP, NAV1, NAV2, NBN, NCALD, NCF1, NCF2, NCKAP5, NCOA2, NCOR2, NDE1, NDEL1, NDRG2, NDUFB1, NDUFC2, NDUFV2, NECTIN2, NEDD9, NEGR1, NEK7, NENF, NET1, NETO2, NFAT5, NFE2L2, NFIA, NFIL3, NFKB1, NFKBIA, NFKBID, NFKBIZ, NGLY1, NHSL1, NIBAN1, NLRC5, NLRP3, NME2, NMRK1, NOCT, NOP58, NOPCHAP1, NOTCH2NLC, NPC2, NR4A1, NR4A2, NR4A3, NRARP, NRP1, NRP2, NSD2, NUB1, NUBPL, NUCB2, NUCKS1, NUDT1, NUMB, NUP58, NUP98, NUSAP1, OAS1, OAZ1, OGDH, OLR1, OSCAR, OSTF1, OXSR1, P2RX1, P2RY14, P4HA1, P4HB, PA2G4, PACS1, PADI2, PADI4, PAG1, PAK1, PALLD, PALM2AKAP2, PAPSS2, PARP1, PCLAF, PCNA, PCNX1, PCSK5, PDE4A, PDE4B, PDE4D, PDE7A, PDE8A, PDGFB, PDGFC, PDK4, PEAK1, PECAM1, PELI1, PELI2, PFKFB3, PFN1, PGAM1, PGD, PGK1, PHACTR1, PHF20, PHF21A, PHLDA1, PHPT1, PHTF2, PID1, PIK3AP1, PIK3R5, PILRA, PIM3, PITPNA, PKD2, PKIB, PKM, PKN1, PKP2, PLAC8, PLAUR, PLBD1, PLCB1, PLCL1, PLD3, PLEK, PLEKHA5, PLEKHM3, PLEKHO1, PLIN2, PLN, PLP2, PLSCR1, PLTP, PLXDC2, PLXNC1, PMAIP1, PMP22, PNPLA8, PNRC1, POGLUT1, POU2F2, PPA1, PPARD, PPARG, PPDPF, PPIA, PPIB, PPIF, PPM1H, PPM1L, PPP1CA, PPP1CB, PPP1R14B, PPP1R15A, PPP3R1, PPP4R3A, PPT1, PRAM1, PRC1, PRDM1, PRDX1, PRELID1, PRKAG2, PRKCB, PRKCE, PRKN, PRMT9, PSAP, PSD3, PSEN1, PSMA4, PSMB8, PSMB9, PSMC3, PSME1, PSME2, PSME4, PSTPIP2, PTGES3, PTGIR, PTGS2, PTK2, PTK2B, PTMA, PTMS, PTP4A2, PTPN1, PTPN12, PTPN22, PTPN6, PTPRC, PTPRE, PTPRJ, PTPRM, PTTG1, QKI, RAB10, RAB11FIP1, RAB13, RAB20, RAB27A, RAB31, RAB32, RAB7A, RAB7B, RAB8B, RAB9A, RABGAP1L, RABGEF1, RAC2, RACK1, RAD21, RALA, RALGAPA2, RAMP1, RAN, RANBP1, RANBP2, RAP1B, RAP1GAP2, RAP2B, RAPGEF1, RAPGEF2, RAPH1, RASAL2, RASGEF1B, RASSF2, RASSF3, RASSF4, RASSF5, RBBP8, RBKS, RBM47, RBMS1, RBP7, RBPJ, RCOR1, RDX, REEP3, REL, RELB, REPIN1, RERE, RETN, REV3L, RFTN1, RGCC, RGL1, RGS1, RGS10, RGS19, RGS2, RHBDF2, RHEB, RHEX, RHOB, RHOC, RHOG, RHOQ, RILPL2, RIN3, RIPK2, RIPOR2, RNASE1, RNASE6, RNF13, RNF144B, RNF145, RNF149, RNF19B, RNF24, RPA3, RPL10, RPL10A, RPL11, RPL13A, RPL14, RPL15, RPL18, RPL18A, RPL19, RPL21, RPL22, RPL23A, RPL27A, RPL28, RPL3, RPL30, RPL31, RPL32, RPL35, RPL36, RPL37, RPL37A, RPL4, RPL41, RPL5, RPL6, RPL7, RPL7A, RPL8, RPLP0, RPLP1, RPS11, RPS12, RPS13, RPS14, RPS15, RPS15A, RPS16, RPS17, RPS18, RPS19, RPS2, RPS20, RPS21, RPS23, RPS24, RPS27, RPS27L, RPS28, RPS29, RPS3, RPS3A, RPS4X, RPS5, RPS6, RPS6KA3, RPS7, RPS8, RPSA, RRAS, RRBP1, RRM2, RTN1, RUBCNL, RUFY3, RUNX1, RUNX2, RXRA, RYBP, RYK, S100A1, S100A10, S100A11, S100A12, S100A4, S100A6, S100A8, S100A9, S100Z, SAMHD1, SAMSN1, SAT1, SAV1, SCIMP, SCLT1, SCN9A, SDC2, SDK1, SEC14L1, SEC61B, SECISBP2, SEL1L3, SELENOP, SELENOW, SELL, SELPLG, SEMA4A, SEMA4D, SEPTIN6, SEPTIN9, SERF2, SERINC5, SERP1, SERPINA1, SERPINB1, SERPINB9, SERPINF1, SERTAD1, SERTAD2, SESN1, SESTD1, SET, SETBP1, SFMBT2, SGK1, SGMS1, SGMS2, SH2B3, SH2D3C, SH3BGRL3, SH3BP2, SH3BP5, SHTN1, SIDT2, SIGLEC1, SIGLEC10, SIK3, SIL1, SINHCAF, SIPA1L1, SIPA1L3, SIVA1, SKA2, SKIC8, SLA, SLAMF7, SLC11A1, SLC16A10, SLC1A3, SLC20A1, SLC22A15, SLC22A23, SLC24A4, SLC25A25, SLC25A3, SLC25A37, SLC25A4, SLC25A5, SLC25A6, SLC2A3, SLC2A6, SLC36A4, SLC38A1, SLC39A8, SLC40A1, SLC41A2, SLC43A2, SLC44A2, SLC7A5, SLC7A7, SLC8A1, SLC9A7, SLC9A8, SLC9A9, SLCO2B1, SLCO3A1, SLCO5A1, SMAD2, SMAD3, SMAP2, SMARCA2, SMC1A, SMC2, SMC4, SMCHD1, SNAP23, SNAPC3, SNN, SNRPB, SNRPD1, SNRPF, SNRPG, SNTB1, SNX18, SNX3, SNX6, SNX8, SNX9, SOCS1, SOCS3, SOD1, SOD2, SORL1, SOX4, SP110, SP3, SPAG9, SPATA13, SPATS2L, SPECC1, SPG11, SPI1, SPN, SPP1, SPPL3, SPRED1, SPRED2, SPTLC2, SQSTM1, SRGAP1, SRGAP2C, SRGN, SRPK2, SRSF5, SRSF7, SSBP2, SSH2, ST18, ST3GAL5, ST3GAL6, ST6GAL1, ST6GALNAC3, ST8SIA4, STAB1, STARD13, STAT1, STAT4, STIP1, STK10, STK17B, STK4, STK40, STMN1, STX11, STXBP2, SUB1, SULF2, SUMO3, SUSD6, SVIL, SYNGR2, SYTL3, TACC3, TACSTD2, TAGLN2, TALDO1, TAMALIN, TANK, TAOK3, TAP1, TAPBP, TBC1D14, TBC1D4, TBC1D8, TBC1D9, TBL1X, TCAP, TCF12, TCF4, TCF7L2, TCOF1, TES, TESC, TET2, TEX14, TFRC, TGFBR1, THAP2, THBD, THBS1, THRB, TIAM1, TIMP1, TIPARP, TK1, TKT, TLE4, TLR2, TMCC1, TMCC3, TMEM123, TMEM131, TMEM131L, TMEM154, TMEM170B, TMEM39A, TMEM71, TMPO, TMSB10, TMSB4X, TMTC2, TNF, TNFAIP2, TNFAIP3, TNFAIP8, TNFRSF1B, TNFSF10, TNFSF13B, TNIP1, TNIP2, TNNC1, TNNI3, TNNT2, TNS1, TNS3, TOM1, TOP2A, TOX, TP53BP2, TPI1, TPM1, TPM4, TPRA1, TPRG1, TPX2, TRA2B, TRADD, TRAF1, TRAF3, TRAF3IP3, TRAF5, TREM1, TREM2, TRERF1, TRIB1, TSC22D1, TSC22D2, TSC22D3, TSPAN14, TSPAN33, TSPO, TTC19, TTN, TTYH2, TUBA1A, TUBA1B, TUBA1C, TUBB, TUBB4B, TUBB6, TUT7, TVP23A, TXN, TXNDC11, TXNIP, TYMP, TYMS, UBAC2, UBAP1, UBASH3B, UBB, UBC, UBE2C, UBE2D1, UBE2E1, UBE2E2, UBE2F, UBE2J1, UBE2R2, UBE2S, UBTD2, UCP2, UGCG, UNC119, UPF2, UPP1, UQCRQ, USP1, USP12, USP15, USP3, USP36, USP37, USP53, USPL1, UST, UTRN, UVRAG, VAC14, VAMP5, VASP, VAV3, VCAN, VCL, VDAC2, VDR, VEGFA, VIM, VMP1, VOPP1, VPS37B, VRK2, VSIG4, VSIR, WAC, WARS1, WDFY4, WDR33, WLS, WNT5B, WTAP, WWP1, XCR1, XYLT1, YBX1, YWHAH, ZBTB1, ZBTB10, ZBTB46, ZBTB7A, ZC3H12C, ZC3H7A, ZC3HAV1, ZDHHC20, ZEB1, ZEB2, ZFAND2A, ZFAND3, ZFAND5, ZFC3H1, ZFHX3, ZFP36, ZFP36L1, ZFY, ZFYVE16, ZHX2, ZNF267, ZNF277, ZNF331, ZNF516, ZNRF2, ZSWIM6

Column: 12916_2023_3232_MOESM1_ESM.docx-4-SNP_SYMBOL_IDS
Caption: magnetic resonance imaging, and pathological results as we have previously described [7] (Additional file **1**)  Additional file 1: Table S1. Clinical information of ARVC patients based on Task Force Criteria in 2010. Table S2. Clinical characteristics of enrolled ARVC patients and normal controls. Table S3. Counts of different biotypes. Table S4. Cell types assignment by using SingleR and manual annotation. Table S5. Current list of GWAS cardiac arrhythmia genes. Table S6. The summary of major non-cardiomyocytes subpopulations in ARVC and normal human hearts
Genes (28): ACYP2, AP1G2, ATF1, BAZ2B, CDH4, CHL1, CHRNB4, CLSTN2, DEGS2, ESR1, FAF1, GRIA1, KCTD1, KIF6, MAP3K7CL, NGEF, PARP4, PLCE1, RAB3GAP1, RAP1GAP2, RSPH6A, SCN5A, SIN3A, TMEFF2, ZFPM2, ZNF365, ZNF385B, ZRANB3

Column: 12916_2023_3232_MOESM6_ESM.xlsx-Sheet_1-gene
Caption: Fibroblasts were further split into seven subclusters (FB0-**6**)  Additional file 6. Fibroblast cluster DEGs
Genes (1901): A2M, A4GALT, ABCA10, ABCA6, ABCA8, ABCA9, ABCB1, ABCC1, ABCC9, ABHD5, ABL1, ABLIM1, ABLIM3, ABTB2, ACACB, ACKR1, ACKR3, ACSL4, ACSM1, ACSM3, ACTA1, ACTA2, ACTB, ACTC1, ACTG1, ACTN1, ACTN2, ACTN4, ACVRL1, ACYP2, ADAM10, ADAM15, ADAM17, ADAM19, ADAMTS1, ADAMTS12, ADAMTS15, ADAMTS19, ADAMTS2, ADAMTS3, ADAMTS4, ADAMTS5, ADAMTS9, ADAMTSL1, ADAMTSL2, ADAMTSL3, ADCY1, ADCY3, ADCY4, ADGRB3, ADGRE5, ADGRF5, ADGRL2, ADGRL3, ADGRL4, ADH1B, ADI1, ADIPOR2, ADIRF, AEBP1, AFAP1L1, AFDN, AFF1, AFF3, AGAP1, AGFG1, AGMO, AGT, AGTPBP1, AGTR1, AHNAK, AHR, AIG1, AK1, AKAP12, AKAP9, AKR1B1, AKR1C1, AKT3, ALDH1A1, ALDH1A2, ALDH1A3, ALDH2, ALKBH5, AMD1, ANGPT1, ANGPT2, ANGPTL1, ANGPTL5, ANK3, ANKAR, ANKH, ANKRD1, ANKRD10, ANKRD29, ANKRD36, ANKRD36B, ANKRD36C, ANKRD37, ANKRD44, ANKRD6, ANKS1B, ANO2, ANO3, ANTXR2, ANXA1, ANXA2, ANXA3, ANXA4, ANXA5, ANXA7, AOPEP, AOX1, APBB2, APCDD1, APLNR, APOC1, APOD, APOE, APOLD1, APRT, AQP1, AQP3, ARHGAP10, ARHGAP15, ARHGAP21, ARHGAP24, ARHGAP26, ARHGAP29, ARHGAP31, ARHGAP42, ARHGEF15, ARHGEF26, ARHGEF3, ARHGEF7, ARID5B, ARIH1, ARL15, ARL2, ARL4D, ARL5B, ARL6IP5, ARPC1B, ARPC2, ARPC5, ARRDC3, ART4, ASAP1, ASPN, ATF3, ATF7, ATG7, ATOH8, ATOSA, ATP10A, ATP10D, ATP13A3, ATP1A1, ATP1B3, ATP5F1E, ATP5MC3, ATP5MG, ATP5PD, ATP8B1, ATXN1, ATXN3, AUTS2, AXL, B2M, B4GALT1, BACE2, BACH1, BACH2, BAG2, BAG3, BAZ1A, BAZ2B, BBS9, BCAM, BCAR3, BCAS3, BCL3, BCR, BGN, BHLHE40, BICC1, BICRAL, BLOC1S1, BMERB1, BMPER, BMPR2, BNIP3L, BRI3, BSG, BST2, BTG2, BTNL9, BZW1, BZW2, C11orf96, C17orf58, C19orf33, C1GALT1, C1QBP, C1QTNF1, C1QTNF2, C1R, C1RL, C1S, C1orf21, C1orf54, C1orf56, C2CD4B, C3, C6, C7, CA4, CA8, CACNA1C, CACNA2D3, CADM1, CADM3, CADPS2, CALCRL, CALD1, CALHM2, CALM1, CALM2, CAMK2D, CAMK2N1, CAP1, CAP2, CAPN2, CAPNS1, CAPZA2, CARD8, CARHSP1, CARMIL1, CAST, CATSPERB, CAV1, CAV2, CAVIN2, CAVIN3, CBFA2T2, CBLB, CBR3, CCDC102B, CCDC146, CCDC171, CCDC3, CCDC68, CCDC80, CCDC85A, CCL11, CCL14, CCL2, CCN1, CCN2, CCN3, CCN5, CCND1, CCND3, CCNG2, CCNH, CCNY, CCPG1, CCSER1, CD151, CD248, CD2AP, CD300LG, CD302, CD34, CD36, CD38, CD44, CD55, CD58, CD59, CD63, CD74, CD81, CD9, CD93, CD99, CDA, CDC37, CDC42BPA, CDC42EP2, CDC42EP3, CDC42EP4, CDH13, CDH19, CDH2, CDH20, CDH5, CDK13, CDK14, CDK17, CDK2AP1, CDK6, CDK8, CDKN1A, CDKN1C, CDKN3, CDO1, CEBPB, CEBPD, CECR2, CELF2, CEMIP2, CENPP, CERS6, CFD, CFH, CFL1, CFL2, CFLAR, CGNL1, CHCHD10, CHD1, CHD9, CHMP2A, CHMP4B, CHRDL1, CHRDL2, CHST11, CHST9, CHSY1, CIB1, CILP, CKB, CKM, CKMT2, CLASP2, CLDN11, CLDN5, CLEC11A, CLEC14A, CLEC1A, CLEC3B, CLIC1, CLIC3, CLIC4, CLIC5, CLIP1, CLMP, CLSTN2, CLTB, CLU, CMIP, CMSS1, CMTM3, CMTM7, CMTM8, CMYA5, CNBD1, CNKSR3, CNN1, CNN2, CNOT6L, CNTFR, CNTN4, CNTNAP2, CNTNAP3B, COBLL1, COL12A1, COL14A1, COL15A1, COL18A1, COL1A1, COL1A2, COL21A1, COL24A1, COL3A1, COL4A1, COL4A2, COL4A3, COL4A4, COL5A2, COL6A3, COL6A6, COL8A1, COLEC11, COLEC12, COX4I1, COX4I2, COX5A, COX6A2, COX6B1, COX6C, COX7A1, COXFA4, COXFA4L2, CP, CPE, CPED1, CPNE8, CPQ, CRABP2, CRACD, CREB5, CREM, CRHBP, CRIM1, CRIP1, CRIP2, CRISPLD2, CRLF1, CRLF3, CRY1, CRYAB, CSGALNACT1, CSNK1A1, CSRNP3, CSRP1, CSRP2, CSRP3, CST3, CSTB, CTDSP2, CTDSPL, CTNNAL1, CTNNB1, CTNNBIP1, CTNND1, CTSC, CTSF, CTSH, CTTNBP2NL, CUEDC1, CUX1, CX3CL1, CXCL1, CXCL12, CXCL14, CXCL2, CYB5A, CYBRD1, CYCS, CYP1B1, CYP4B1, CYP7B1, CYTH1, CYTH3, CYYR1, DAAM1, DAAM2, DAB2, DACH1, DACT2, DAPK1, DBI, DBN1, DBNDD2, DCN, DDAH2, DDIT4, DDR2, DDX21, DDX3X, DDX5, DENND2A, DENND2B, DENND5A, DEPP1, DES, DGKB, DGKE, DGKH, DHRS3, DIO2, DIP2B, DIPK2B, DISC1, DISP1, DKK3, DLC1, DLGAP4, DLK1, DMD, DNAAF9, DNAJA1, DNAJA4, DNAJB1, DNAJB4, DNAJB6, DNAJC1, DNM1, DNM3, DOCK1, DOCK4, DOCK5, DOCK9, DOK6, DPT, DPYD, DRAM1, DRAP1, DSCAML1, DSE, DSTN, DUSP1, DYNC2H1, DYNLL1, DYNLRB1, DYRK1A, DYSF, EBF1, EBF2, EBF3, ECE1, ECHDC2, ECM1, ECM2, ECRG4, ECSCR, EDA, EDIL3, EDN1, EDNRA, EDNRB, EEF1A2, EEF1G, EEF2, EEPD1, EFEMP1, EFHD1, EFNB2, EGFL7, EGFR, EGR1, EGR2, EGR3, EHBP1, EHD2, EHD4, EIF3A, EIF4A1, EIF4A3, EIF5, ELF1, ELK3, ELL, ELL2, ELMO1, ELN, ELOB, ELOC, ELOVL5, EMCN, EML4, EMP3, ENC1, ENG, ENO1, ENO3, ENOSF1, ENTPD1, EPAS1, EPHA3, EPHA4, EPHA6, EPS8, ERF, ERG, ERRFI1, ESAM, ESR1, ESYT2, ETF1, ETHE1, ETS1, ETS2, ETV6, EVA1C, EXOC6B, EXT1, EYA2, EZR, F10, F2R, F8, FABP3, FABP4, FABP5, FADS1, FAIM2, FAM107A, FAM110B, FAM114A1, FAM13A, FAM177A1, FAM180B, FAM20C, FAM227B, FAM241A, FAP, FBLIM1, FBLN1, FBLN2, FBLN5, FBN1, FBXL20, FBXL7, FBXO42, FCGRT, FCHO2, FCHSD2, FERMT2, FGD4, FGF14, FGF7, FGFBP2, FGFR1, FGL2, FHL1, FHL2, FIBIN, FIGN, FILIP1, FIS1, FKBP1A, FKBP5, FLI1, FLNA, FLNB, FLOT1, FLRT2, FLT1, FMNL2, FMO1, FMO2, FMOD, FN1, FNBP1L, FNDC1, FNDC3B, FNDC5, FNIP2, FOS, FOSB, FOSL2, FOXN3, FOXO3, FOXP2, FRAS1, FREM1, FRMD4A, FRMD4B, FRY, FRYL, FRZB, FST, FSTL1, FTH1, FTL, FXYD1, FXYD5, G0S2, GAB1, GAB2, GABARAPL2, GADD45A, GADD45B, GADD45G, GALM, GALNT10, GALNT18, GALNT7, GAP43, GAPDH, GARRE1, GAS1, GAS6, GAS7, GATA6, GATAD2A, GBE1, GEM, GFOD1, GFPT2, GGT5, GHR, GIMAP1, GIMAP4, GIMAP5, GIMAP7, GIMAP8, GJA1, GJA4, GLIPR2, GLIS1, GLIS3, GLT8D2, GLUL, GMDS, GMFG, GNA14, GNAI1, GNAI2, GNAQ, GNAS, GNB2, GNG11, GNG2, GNG5, GNL3, GOLGB1, GPATCH4, GPATCH8, GPC3, GPC6, GPCPD1, GPM6B, GPNMB, GPRC5A, GPRC5B, GPX3, GPX4, GRB10, GRINA, GRK5, GSE1, GSN, GSTM3, GSTP1, GUCY1A1, GUCY1A2, GUK1, GYPC, GYS1, H3-3B, HAS1, HAS2, HCFC1R1, HECW2, HEG1, HERC1, HERC4, HES1, HES4, HEY1, HEYL, HHIP, HIF1A, HIF3A, HINT1, HIP1, HIPK2, HIVEP3, HK1, HLA-A, HLA-B, HLA-C, HLA-DMA, HLA-DPA1, HLA-DPB1, HLA-DQB1, HLA-DRA, HLA-DRB1, HLA-E, HLA-F, HMBOX1, HMCN1, HMGCLL1, HNRNPA0, HNRNPA1, HNRNPF, HNRNPU, HOMER1, HPCAL1, HRH1, HSD11B1, HSD3B7, HSP90AA1, HSP90AB1, HSPA1A, HSPA1B, HSPA4, HSPA5, HSPA8, HSPA9, HSPB1, HSPB3, HSPB6, HSPB7, HSPB8, HSPD1, HSPE1, HSPG2, HSPH1, HTR2B, HTR4, HTRA3, HYAL2, ICA1, ICAM1, ICAM2, ID1, ID2, ID3, ID4, IDH2, IDI1, IER2, IER3, IER5L, IFI16, IFI27, IFI27L2, IFI44L, IFI6, IFITM1, IFITM2, IFITM3, IFNAR1, IFNGR1, IFRD1, IGF1, IGF1R, IGF2BP2, IGFBP2, IGFBP3, IGFBP4, IGFBP5, IGFBP6, IGFBP7, IGSF10, IL15RA, IL16, IL1R1, IL1RAP, IL1RAPL1, IL32, IL3RA, IL4R, IMMP2L, INHBA, INMT, INPP4B, INSIG1, INSR, INTS6, IPO7, IQCJ-SCHIP1, IQGAP2, IRF1, ISG15, ISG20, ISYNA1, ITGA1, ITGA5, ITGA6, ITGA8, ITGA9, ITGB1, ITGB5, ITGB8, ITGBL1, ITIH5, ITM2A, ITM2B, ITPKB, ITPKC, ITPR1, ITSN1, JAG1, JAK1, JAM2, JCAD, JUN, JUNB, JUND, KALRN, KANK1, KANK3, KANSL1, KAT6A, KAZN, KCND3, KCNIP1, KCNK17, KCNMB2, KCNN3, KCNQ5, KCNT2, KDM6B, KDR, KHDRBS3, KIAA1217, KIAA1671, KIF13A, KIF13B, KIF5B, KIRREL3, KITLG, KLF2, KLF3, KLF4, KLF6, KLF7, KLF9, KLHL5, KPNA2, KSR1, L3MBTL4, LAMA2, LAMA3, LAMA4, LAMB1, LAMB2, LAMC1, LAP3, LAPTM4A, LARP6, LDB2, LDB3, LDHA, LDLR, LDLRAD3, LDLRAD4, LEPR, LGALS1, LGALS3, LGALS3BP, LGR4, LHFPL6, LIFR, LIMA1, LIMCH1, LIMD1, LIMS2, LITAF, LMBR1, LMCD1, LMNA, LMO4, LMOD1, LMOD2, LNX1, LONRF3, LOX, LOXL1, LPAR6, LPCAT2, LPL, LPP, LRCH1, LRMDA, LRP1, LRRC17, LRRC23, LRRC75A, LRRC8C, LRRK1, LRRTM4, LSAMP, LSP1, LTBP1, LTBP2, LTBP4, LTC4S, LUC7L3, LUM, LUZP1, LY6E, LYST, MACF1, MAFB, MAGI1, MALRD1, MAMDC2, MAML2, MAML3, MAN1A1, MAP1B, MAP1LC3A, MAP2, MAP2K6, MAP3K14, MAP3K20, MAP3K8, MAP4K3, MAPK10, MAPKAPK2, MARCHF3, MARCHF5, MARCKS, MASP1, MAST4, MATN2, MB, MB21D2, MBD5, MBNL2, MCAM, MCC, MCF2L, MCTP1, MCUB, MDK, MECOM, MED13L, MEDAG, MEF2A, MEF2C, MEIS2, MEOX1, MEOX2, MFAP4, MFAP5, MFGE8, MFSD6, MGAT4A, MGAT4C, MGAT5, MGLL, MGP, MGST1, MGST2, MGST3, MICAL2, MID1, MIDN, MIF, MINDY4, MKLN1, MME, MMP16, MMP2, MMP23B, MMRN2, MOB4, MPG, MPPED2, MRTFA, MRTFB, MSN, MSRB3, MT-ATP6, MT-ATP8, MT-CO1, MT-CO2, MT-CO3, MT-CYB, MT-ND1, MT-ND2, MT-ND3, MT-ND4, MT-ND4L, MT-ND5, MT-ND6, MT1A, MT1E, MT1M, MT1X, MT2A, MTHFD1L, MTHFR, MTSS1, MTUS1, MUSK, MUSTN1, MVP, MXRA5, MXRA7, MXRA8, MYC, MYCBP2, MYCT1, MYH10, MYH11, MYH7, MYH9, MYL12A, MYL12B, MYL2, MYL3, MYL6, MYL7, MYL9, MYLK, MYO10, MYO1D, MYO1E, MYO9B, MYOC, MYOZ2, MYRIP, MYZAP, N4BP2L2, NAALADL2, NABP1, NACA, NALF1, NAMPT, NAP1L1, NAV1, NAV2, NAV3, NBEA, NBEAL1, NCALD, NCAM2, NCKAP5, NCOA1, NCOA3, NDRG1, NDRG2, NDUFB7, NEBL, NECTIN2, NEDD9, NEGR1, NEXN, NFATC2, NFE2L2, NFE2L3, NFIA, NFIB, NFIL3, NFKBIA, NGF, NHERF2, NHS, NIBAN1, NID1, NKAIN3, NKTR, NLK, NLRP1, NME2, NMRK2, NNMT, NOD1, NOLC1, NOP16, NOP58, NOSTRIN, NOTCH3, NOTCH4, NOVA1, NOX4, NPAS2, NPAS3, NPC2, NPDC1, NPPC, NPY1R, NQO1, NR2F2, NR3C2, NR4A1, NR4A2, NR4A3, NRAP, NRG1, NRG3, NRK, NRN1, NRP1, NRP2, NRXN3, NSD1, NT5DC1, NT5E, NTM, NTN4, NTRK2, NTRK3, NUAK1, NUPR1, NXN, OAZ1, OGA, OGFRL1, OGN, OLFML2B, OLFML3, OMD, OPHN1, OSBPL1A, OSBPL9, OSMR, OSR2, P4HA1, PACS1, PACSIN2, PALLD, PALM2AKAP2, PALMD, PAMR1, PAN3, PARD3, PARD3B, PARM1, PAWR, PBX1, PCBP1, PCDH17, PCDH9, PCOLCE2, PCSK5, PCSK6, PDE10A, PDE3A, PDE3B, PDE4D, PDE4DIP, PDE5A, PDE7B, PDGFB, PDGFD, PDGFRA, PDGFRB, PDGFRL, PDK3, PDK4, PDLIM1, PDLIM2, PDLIM3, PDLIM5, PDPN, PDZD2, PDZRN3, PDZRN4, PEAK1, PECAM1, PELI1, PENK, PFN1, PGAM2, PGAP1, PGM5, PHACTR1, PHACTR2, PHACTR4, PHGDH, PHKB, PHLDA1, PHLDB1, PHPT1, PHYKPL, PI16, PICALM, PID1, PIEZO2, PIK3C2A, PIK3R1, PIK3R3, PIM1, PITPNB, PITPNC1, PKD1L1, PKDCC, PKM, PKNOX2, PKP4, PLA2G2A, PLA2G4C, PLA2G5, PLAC9, PLAGL1, PLAT, PLAU, PLAUR, PLCB1, PLCB4, PLCH1, PLCL1, PLCXD3, PLD1, PLD5, PLEKHA5, PLEKHA6, PLEKHG1, PLEKHH2, PLIN2, PLK2, PLN, PLOD2, PLP2, PLPP1, PLPP3, PLSCR4, PLTP, PLVAP, PLXDC1, PLXDC2, PLXNA2, PLXND1, PMEPA1, PMP22, PNISR, PNKD, PNO1, PNRC1, PODN, PODXL, POGZ, POLD4, POLG2, POLR2L, POSTN, PPARG, PPDPF, PPFIBP1, PPIA, PPIC, PPM1H, PPP1CB, PPP1R12A, PPP1R12B, PPP1R13B, PPP1R14A, PPP1R14B, PPP1R16B, PPP2R5A, PPP3CC, PRAG1, PRDX1, PRDX5, PRELP, PREX2, PRG4, PRICKLE1, PRKCE, PRKCH, PRKD1, PRKG1, PRKN, PROCR, PRR16, PRSS23, PSD3, PSMB9, PTEN, PTGDS, PTGFR, PTGFRN, PTGIR, PTGIS, PTK2, PTMS, PTN, PTP4A3, PTPDC1, PTPN13, PTPN9, PTPRB, PTPRE, PTPRG, PTPRJ, PTPRK, PTPRM, PTPRS, PTPRT, PXDNL, PXN, QTMAN, RAB1A, RAB27A, RAB32, RAB37, RAB7A, RAB8B, RABAC1, RABGAP1, RABGEF1, RAI14, RALGAPA2, RAMP2, RAMP3, RAN, RANBP17, RANBP2, RAP1B, RAPGEF1, RAPGEF2, RAPGEF4, RAPGEF5, RARRES1, RARRES2, RASAL2, RASD1, RASGRF2, RASGRP3, RASIP1, RBFOX1, RBM25, RBM6, RBMS1, RBMS2, RBP7, RBPMS, RCAN2, RDH10, RDX, RECQL, REEP5, RELB, REPS1, RERE, RERG, RESF1, REV3L, REXO2, RFTN2, RGCC, RGS10, RGS2, RGS5, RGS6, RGS7BP, RHEB, RHOA, RHOB, RHOC, RHOJ, RHOQ, RHOU, RIMKLB, RIN2, RNASE1, RND3, RNF115, RNF122, RNF125, RNF144A, RNF144B, RNF145, RNF152, RNF180, RNF217, RNF24, RNH1, ROBO4, ROR1, RORA, RPL11, RPL13A, RPL15, RPL18, RPL21, RPL27A, RPL3, RPL30, RPL31, RPL36AL, RPL37, RPL37A, RPL39, RPL4, RPL41, RPL5, RPL7, RPL7A, RPLP1, RPS12, RPS17, RPS18, RPS2, RPS20, RPS21, RPS23, RPS24, RPS26, RPS27, RPS28, RPS29, RPS6, RPS6KA2, RPS6KA3, RPS8, RRAS, RRBP1, RREB1, RSL1D1, RSRP1, RTN4, RUNX1, RUNX1T1, RUVBL2, RYR2, RYR3, S100A1, S100A10, S100A11, S100A13, S100A16, S100A4, S100A6, S1PR1, S1PR2, SAMD4A, SAMD5, SAMHD1, SASH1, SAT1, SBF2, SCARA5, SCARF1, SCCPDH, SCFD2, SCN7A, SDC2, SDCBP, SDCCAG8, SDK1, SEC14L1, SELENOP, SELENOS, SELENOW, SEMA3C, SEMA4A, SEMA5A, SEMA6A, SEMA6D, SEPTIN11, SEPTIN4, SEPTIN7, SERF2, SERINC5, SERPINA3, SERPINE1, SERPINE2, SERPINF1, SERPING1, SERPINH1, SERTAD1, SESN3, SETBP1, SETD5, SEZ6L, SFRP1, SFRP4, SGCD, SGCE, SGIP1, SGK1, SH2D3C, SH3BGRL2, SH3BGRL3, SH3D19, SH3PXD2A, SH3RF1, SH3RF2, SH3RF3, SHANK3, SHE, SHISA3, SHISA6, SHROOM3, SHROOM4, SIK3, SIPA1L1, SKIC8, SKIL, SLC12A2, SLC14A1, SLC16A12, SLC16A7, SLC16A9, SLC1A1, SLC1A3, SLC24A2, SLC25A4, SLC25A5, SLC25A6, SLC2A3, SLC35F1, SLC38A2, SLC39A14, SLC43A3, SLC4A4, SLC4A7, SLC7A5, SLC8A1, SLC9A9, SLC9C1, SLCO3A1, SLF2, SLIT2, SLIT3, SMAD3, SMAD6, SMG6, SMIM14, SMIM3, SMIM41, SMOC2, SMPX, SMURF2, SMYD3, SNAI2, SNCG, SNED1, SNRK, SNTB1, SNTG2, SNX9, SOBP, SOCS3, SOD2, SOD3, SORBS1, SORBS2, SORCS1, SORT1, SOX17, SOX18, SOX4, SOX6, SOX7, SOX9, SPAAR, SPACA6, SPARC, SPARCL1, SPATA6, SPATS2L, SPDYE2, SPECC1, SPON1, SPON2, SPRED2, SPSB1, SPTAN1, SPTBN1, SPTLC2, SPTSSA, SQSTM1, SREBF2, SRGAP1, SRGAP2, SRGN, SRP14, SRPX, SRPX2, SRSF2, SRSF3, SSBP2, SSH2, SSPN, SSR3, SSX2IP, ST3GAL1, ST6GAL1, ST6GALNAC3, ST8SIA6, STAG1, STARD13, STARD9, STAT3, STAU2, STC1, STEAP2, STEAP4, STIP1, STK17B, STK3, STK38L, STK40, STMN1, STOM, STOX2, STRN3, STX12, STXBP6, SULF2, SUMO3, SUSD6, SVEP1, SVIL, SWAP70, SYBU, SYN3, SYNE1, SYNE2, SYNJ2, SYNPO, SYNPO2, TACC1, TAGLN, TAGLN2, TAMALIN, TANC1, TANK, TAX1BP3, TBC1D1, TBC1D5, TBC1D8, TBCD, TBX20, TC2N, TCAP, TCEAL1, TCEAL3, TCEAL4, TCF15, TCF21, TCF4, TCF7L1, TCF7L2, TCIM, TEK, TENM4, TFRC, TGFBI, TGFBR2, TGFBR3, TGM2, THBD, THBS1, THBS2, THBS4, THSD4, THSD7A, THY1, TIAM1, TIE1, TIMP1, TIMP2, TIMP3, TIMP4, TINAGL1, TIPARP, TJP1, TJP2, TLE1, TLE2, TLE5, TLL2, TLN2, TM4SF1, TM4SF18, TMBIM1, TMEM108, TMEM119, TMEM132C, TMEM144, TMEM165, TMEM176A, TMEM176B, TMEM204, TMEM233, TMEM88, TMOD1, TMOD2, TMSB10, TMSB4X, TMT1A, TMTC1, TMTC2, TNC, TNFAIP2, TNFAIP6, TNFRSF10B, TNFRSF10D, TNFRSF12A, TNFRSF1A, TNFSF10, TNFSF13B, TNNC1, TNNI3, TNNT2, TNNT3, TNRC6B, TNRC6C, TNXB, TOMM7, TPCN1, TPD52L1, TPI1, TPM1, TPM2, TPM3, TPM4, TPO, TPPP3, TPRG1, TPT1, TRAK1, TRDN, TRERF1, TRIB1, TRIM8, TRIP12, TRPC1, TRPM3, TSC22D1, TSC22D2, TSC22D3, TSHZ2, TSHZ3, TSPAN14, TSPAN18, TSPAN4, TSPAN7, TSPAN9, TSPO, TTC17, TTN, TUBA1A, TUBA1B, TUBB, TUBB4B, TUBB6, TXN, TXNIP, TYMP, UACA, UAP1, UBAP1, UBC, UBE2D3, UBR1, UGCG, UGDH, UGP2, UHRF2, UNC5C, UQCR11, USP32, USP36, USP53, USP54, USP9Y, USPL1, UST, UTRN, UVRAG, VAMP3, VASH2, VAT1, VCAN, VEGFA, VEGFB, VEGFC, VEGFD, VGLL3, VIM, VIPR2, VIT, VMP1, VPS28, VWF, WARS1, WASF2, WDPCP, WDR1, WDR43, WNK1, WNK3, WNT2, WNT2B, WTAP, WWOX, WWTR1, XAF1, XBP1, XPR1, XRRA1, XYLT1, YARS1, YBX1, YBX3, YES1, YWHAB, YWHAG, YWHAH, ZBTB16, ZBTB20, ZBTB21, ZBTB46, ZBTB7C, ZC3HAV1, ZEB1, ZEB2, ZFAND3, ZFAND5, ZFP36, ZFP36L1, ZFP36L2, ZFPM2, ZHX2, ZMIZ1, ZNF10, ZNF331, ZNF366, ZNF385A, ZNF385D, ZNF593, ZNF609, ZNF638, ZNF704, ZNF804B, ZRANB2, ZSWIM6
